Paper: PMC10284792
Source: Rummagene, which extracts columns of genes from supplementary tables. Genes are given as human symbols even where the study used another organism, and not in the table's order.

Column: 41598_2023_37346_MOESM7_ESM.docx-0-Gene
Caption: Supplementary Table S4
Genes (12): CEP55, TOP2A, RFC4, MMP9, MCM2, FOXM1, KIF20A, CENPE, RRM2, OIP5, TPX2, GINS1
